Source: Rummagene, which extracts columns of genes from supplementary tables. Genes are given as human symbols even where the study used another organism, and not in the table's order.

Genes (41): TMEM45B CHST1 MCMDC2 RBM11 NR2C1 RDH11 SLC2A8 NGLY1 PRPS1L1 POTEG SUCO IQUB TSGA10IP MYCBPAP CFB DRC9 CMTM1 CLHC1 MYO19 PAPSS2 DNAAF4 CDC42EP3 STAMBP CPT1B CATSPER2 AURKC SEPHS2 AGPAT3 ZBBX POLH AK7 ABCC12 LRGUK BBOF1 DNAAF11 PHF7 EFCAB7 ITGB3BP CFAP210 TRIM69 BAZ1A
Column: mmc2.xlsx-R_DSg_R_M_Spc-FEATURE_NAME_2
Caption: Table S1. Rat Spermatogonia Differentially Expressed Genes, Related to Figures 1, 4, 5A–5C, 5E, 5F, 6B and Table 1

Genes (33): BNC2 ID4 SLC66A2 NFKBIA FARP1 GPX1 CITED2 MGAT4A REEP2 OPTN ANXA5 ETV5 NANOS2 YPEL2 SCARB2 TJP1 PIP4K2A HSPB1 ATP1B1 PIP4P2 GFRA1 TKT REST PMAIP1 FAM43A DUSP6 DUSP4 ZFP36L1 LY6H DUSP5 SERPING1 S100A11 DPYSL2
Column: mmc4.xlsx-TPM_Conserved_RMH_2_0FC_p02-FEATURE_NAME_2; mmc4.xlsx-Venn_Consvered_RMH_2FC_p02-elements_3; mmc3.xlsx-Rat_Mouse_Human_USg-USg_Rat_Mouse_Human_Enriched
Caption: Table S3. Rat, Mouse, Human Spermatogonial Conserved Enriched, Related to Figure 4 and Table 1

Genes (850): DCDC2 COX5A SNRPF LRCH1 ZNF219 TDRD5 NRTN LEF1 GET3 SLC75A1 DLL3 NQO1 IL33 STARD13 CALM2 HMGXB4 CDC50A GEMIN8 KIRREL1 POLG2 POLDIP2 AFF3 FCHSD1 MRC1 RFX2 FLOT2 HPCA NPPC USP2 PSMB10 HES6 SLC67A2 FSCN1 NT5C ITGA8 CABLES1 CACNB3 DMRTC2 CFAP45 B4GALT5 PCDHGA1 PHLDB1 VASN NAAA PXDN SMCO4 TGIF2 TMTC4 IGF2 RTP4 ACTN2 PPAN H4C14 HMG20A SLC30A3 FSCN3 PCDHGA11 NDUFA7 MRPL27 GGT7 GOT2 PATZ1 RCAN1 BATF3 TLCD1 IRF1 HM13 CASP2 LMNA NOTO DCTN6 TRIL KLF2 IFNAR1 ABCD2 KCNB1 CLDN17 ERF QPRT RBX1 IFITM1 RAB2B ELMO1 SLC22A25 ERG SIVA1 SLC29A1 PRR19 TAL1 CCDC120 PFDN1 RPRML SLC25A28 RFFL ASS1 INA USP22 PGLS TIMM13 PPEF2 MIF WWTR1 FBXO25 NDRG4 TLR6 NELL2 EPB41L4B RPL39L BHLHE23 SH2D3C PDCD1LG2 NUDC FDPS FCHO1 DENND2D SDCBP ADAM19 EXOSC5 RNF167 ALPL OGDHL ARHGAP1 ACP6 SERPINE1 TAPBP TSPAN5 ZYX CHD1 CELA2A MEOX1 MXI1 DDX19B SP9 REXO2 COL4A1 SNX33 RPS11 RAB25 PCCB JPH3 DBNDD2 KAZN CLDN3 ENPP3 DGKZ ADCY7 CPLX2 LDB1 BCOR ACTB CTNND2 CCDC124 LYRM1 BCKDHA ODC1 ZCCHC12 CASTOR1 MROH7 EGFL8 PCYOX1L CASQ1 RNF166 SLC6A9 COLQ KIF26A TRIM27 PDXP PCP4 KCNG2 NOS1 DPM2 MFGE8 TMEM54 MYO1F HIP1 TFAP4 CLMP C1QL1 PTCH2 NDUFS5 CLCC1 RPL15 CKS2 FBXO36 CDIP1 HAX1 B3GNT2 HAAO PALD1 TRIM29 CNTNAP1 WDR13 SEMA3F MMP17 ACTRT3 PSD LIMK1 FAM163A UROD CRABP1 LGALS3BP STK40 ZMYND19 ENKD1 PNPLA1 CMTM7 LYRM9 PCDHGB7 AHI1 PINK1 FZD10 FBXO21 GNAZ EMC10 LSM4 RBM43 KIF19 SNRPB PIP4K2B NUP62 DAB1 RETREG2 RPA1 CARS2 LRP5 UNG AMPD2 GALNT7 MCM7 TACC2 AQP9 RADIL IFT122 PPM1G RPL31 PYCR3 FNDC3B KANK1 ISYNA1 ADO GARIN5B SCHIP1 STK26 PCDHGA8 NDUFA11 FZD2 NUPR2 ELOF1 HYAL3 TAT NABP2 TXLNB FMNL1 CST3 B4GALT2 TNRC18 PSAT1 HSF2BP PTPRK XPNPEP3 CDC42EP4 RAD9B PXK ACTG2 HIRIP3 GAP43 PIWIL1 TOMM40 ALAD ANKS1A MIDN SERF2 MRC2 ELK3 FGD2 NR1D1 CDK4 FHOD1 DUS2 ADGRE5 SH3GLB2 GART DNM3 MPZL1 CDCA4 RFC3 TREML1 LRWD1 CCIN ADM METTL25 ALDOC PANX2 ATG101 PPP2R2C ARF6 NAB1 LZTS2 MFSD6 CAMSAP3 VANGL1 NFKB2 SLC1A5 PLXND1 MRRF TCL1A NKX3-1 FLOT1 RBPMS AK6 HSCB IGSF8 UMPS STBD1 TBL1XR1 ARG2 ZNRD2 EFEMP2 HOXC8 PFKM APOBEC3B PRNP KANK3 DKK3 FKBP2 UNC13D CX3CL1 MAGOHB SLC43A2 ADCY1 ARF3 NAA50 HSPE1 PIANP MBD3 RAX PIGX NSG1 RNF126 PDZD7 GSTT4 KLK10 PLAAT3 COQ8A PELI1 DNAJC5 CARMIL1 POLR1D NAB2 RHOBTB1 EPAS1 ARHGDIA FLNA IER5L LGALS8 SMIM3 CENPM DCAKD SMOX BICDL1 EMP3 UPK1B GALNT2 NOS3 REPIN1 SCG3 SIPA1L2 IFRD2 ZBED5 ARID3A LAMC1 ELOA ENTPD7 MEF2B PNPLA7 TPM3 LPCAT4 ARHGEF3 DAZAP1 SUMO3 CCND3 LMBR1L ILKAP LGALS3 TUBB2A PCDHGA5 TRMT1 CHCHD6 TBX4 SOX12 FXR2 NEBL LXN COL6A2 HR SULF2 MAP3K3 SDF2L1 TBC1D8 G6PC3 UBE2T SGK1 PLA2G12A PCDHGA3 AP3M2 EIF2AK3 AK1 KIFC3 GTF2A1 PCBP3 SLC44A1 TANC1 UCP2 CSF2RA ATP5IF1 NSG2 CRKL P2RX7 DPP6 LIMD2 MGAT3 THBS3 GYPC ARHGAP8 TMEM130 RTN1 COX7B DLG3 SPAG7 SLC38A3 ZBTB12 DKC1 CLDN4 FMOD LHX8 SREBF2 PACSIN1 ACBD6 PGAP4 PAFAH1B3 NR4A2 TFE3 TMC7 LRRC8D XPNPEP2 PKIG GNG8 SPINT2 CCDC61 ALKBH2 GET1 TRAF4 ZFP36L2 NPTX1 TIMP1 NNAT KPTN LEPROTL1 ACP1 MICU1 GNAI2 EEF1AKMT1 SIX4 CTF1 PLXDC1 NANS EHD2 LYPLA2 DVL2 SYK CDKN2A APEX1 THAP3 CLCNKB RBM38 ZBTB7C HOXD3 OTX1 PYGM TMEM132A GPX2 CALN1 GPAT2 INPP5E BMP7 KCNK13 LHFPL2 HMGB2 ETS2 TFAP2C DRAP1 RHOG TUBB SPTBN2 PHC1 GTSF1 ADRA2A WIPF1 WSCD2 CCDC71 GPNMB TMBIM6 CDK2AP2 ATOH8 SCARB1 DLST FBXO41 CRYGA RPL10A DYRK3 BIN2 TSR2 TNIP1 WRAP73 CCK F3 IFI44 TRIM44 HOXC4 REPS1 GSS NUDT6 SRF PIM2 CLIP2 PDZRN3 FOXA3 ORAI1 SALL2 MED25 PSMA7 OLFM1 POU3F1 FAM3C UBXN1 RNF125 SS18L1 HSPA1B HOXC5 EDF1 ATP5MC3 TNIK FKBP11 NDUFB11 PUF60 B4GALT4 GTPBP2 POLR1C GPR137B CSF3R VIPAS39 PCDHGA2 RRP9 ACO1 PCDHGA7 EVA1B PPIL1 DYNLL1 PERP THBS4 RASGRP4 HMOX1 LGMN SMIM14 FBXW4 CHST12 HPSE SMIM22 MYO16 RIN3 RASSF8 SPINT1 FOXK1 RBPJL MYL12A ZP3 SLC38A4 FGD4 CCDC40 NDUFB10 GPC3 ST6GALNAC3 PHF21B LINGO3 CRIP1 FOXO4 BAG2 MYCN FBP1 SHC3 TMEM98 STRADA TRABD CTBP2 MAP1S TRIM46 GIP PADI3 GPC4 VPS54 SELENOI HESX1 TFCP2 ATP1B2 CLASRP RABAC1 MMP3 MOV10 NYAP1 MAP3K8 ADTRP HSD17B8 SNRPC PHYHIPL SH3PXD2A AGAP3 CHGA SSBP4 DCUN1D1 RPL28 CCDC125 ANPEP SLC9A5 SPCS1 HSPA1A KANK2 RNF19A UQCRQ GNG2 SHMT1 TP53 CMKLR1 CR1L AIMP2 PTCH1 GABARAPL1 NCAN RPS19BP1 BCL7B COX7A2L IL11 RUVBL1 NPC2 WNK4 ZSWIM4 USF1 JPH2 DTX2 C1R RNF7 OBI1 RPS29 PCSK9 TMEM150A HDHD2 DLX1 MVB12B EFNA2 HS6ST1 PRMT2 FKBP1A SDF2 CCM2 PCDHGA9 KLHDC10 SP110 TMED9 NPHS2 BEX3 EVC2 ZBTB45 NT5DC2 CBLN1 ARL8A PPIB NPEPL1 STAT5B MEST CEP104 BDKRB2 VHL ASB13 TRAP1 XPOT AEBP1 TRAPPC9 SMTN ASMTL TMEM160 CCDC60 PCBP4 ELK1 LIF LSM2 TCF7L1 PAIP2 PLAAT5 SELENOM PLCD4 DAG1 TXNRD1 TAFA5 PRMT7 FHOD3 CYP2S1 VIPR1 GREM1 ELL3 ARHGEF1 TCF15 GPATCH2 TEKT1 NGEF BICDL2 RAB13 RNF44 TUBB2B PRKCQ SFXN5 DYRK1B TIFA COX8A FLNC MNS1 KIRREL3 RAVER2 AKR7A3 PDE11A ZMYND8 DLG4 LHPP LCN2 LMAN1 FAM131B RIMBP2 TOX2 PCDHGA10 SMPDL3B DPEP2 ATP6V1F ITPR1 NUDT9 TWF2 ETV3L PCDHGA12 JAG1 CSK GBP2 DTX3L H2AC15 IGFBPL1 B3GALNT1 SKAP1 ALG13 CAMTA1 MORN1 PARP9 CD9 ING2 BCL2L1 STIMATE ABCB8 EFNB1 PROSER1 MEIS1 NPC1L1 S1PR2 CNTFR CALML3 PTMS SALL1 MRPL17 TOR4A LBP PFN1 PAK2 UHRF1 KLK8 CAPN8 SMPD2 PPP1R15A TLNRD1 CREB3L1 DMTN STS GSR DGKA FCRLA PSME2 RANBP1 TRIM5 KCNH2 ABCA7 TMEM63A KRT27 CELA1 FJX1 TPRG1L RAB15 ATP7B CCDC28A MEA1 GUSB TGFBR2 MGAT1 FBXL19 MAN2A2 BCAS2 CARM1 BTD H2AZ2 PTGFRN STARD8 ETFBKMT NDUFAF3 TTC5 TENT4A GHITM FAM178B COPS7A DALRD3 NUDT3 TNFRSF9 ENTPD4 PAQR6 PHLDB3 VASP TMPRSS9 ENC1 RPL41 EFNB3 DPYSL5 CTIF MECP2 CKB RFX1 CORO1C EMD MPPED1 NONO PIH1D2 ENG SF3B5 CHAC1 RPS15 GAS6 CHAF1B F2 E2F1 GRM4
Column: mmc4.xlsx-Venn_Consvered_RMH_2FC_p02-elements
Caption: Table S3. Rat, Mouse, Human Spermatogonial Conserved Enriched, Related to Figure 4 and Table 1

Genes (992): KIF3C HELZ CNGA3 SORBS2 PTBP3 PRRX2 HIVEP2 TULP2 SNPH NLRC5 FSTL4 KCNE1 PAX7 FAM3D TMEM114 EDNRA SYTL4 FCGR2B TAMALIN IFNAR2 FLT1 ST8SIA2 DDX3X FAM149A SORBS3 LDLRAD4 FGR RXRG ACSBG1 ARRDC3 ADGRL2 NR0B1 SERPINA5 SPRED3 TNP1 WDFY4 SEMA3C COL6A1 RTN4RL1 STK35 AGPAT3 UPB1 ABR WNT6 H2AC1 MME H1-2 SERP2 SLC27A6 GGT5 GPM6B CPQ AMOTL2 VSIG10 STAR EBP HSD17B11 NRP1 CAPN2 KAT2B CD34 KCNA6 SLC7A14 TXK ADAMTS9 SRGN TRIM9 VSX1 INHA HOXB5 TSHZ1 ENPP5 FXYD3 LPAR3 CPVL MAPK10 TOR3A RNF213 CERS4 IGFBP5 BARHL2 RGL3 MMRN2 NAALADL2 CTSL BIRC3 HACL2 PPFIBP2 CLU LPAR1 IFIT2 LRP1 MGP MAMDC2 GBP7 ABCA1 PARP14 KRT75 CPE FGF12 ICOS JUN SLC68A1 OSR2 CDC50B ARHGEF5 MID1IP1 HSD3B1 GLRX CYP2U1 ESM1 RAB37 WNK3 GCNT4 ASB4 GAS7 CD2 OLFML3 AQP2 SLC52A3 MUC3A FAH ACVRL1 CLEC3B BGN VWA3B PKD2 PARL FAM111A MAMLD1 CDC42EP3 PDLIM2 MRO BDH2 VDR UBE2Q2 CYP17A1 GBP3 GSTM1 CYP11A1 SELE PLCB2 HOXB8 ETNK2 SOX13 ITM2C SMPDL3A PPCDC IRX3 SETD1B MPEG1 FYN VSTM2L DYNC1I1 PARVA IFITM3 CDK15 ADRB1 B4GALNT1 PDZD2 TMEM176B GPR37 NPAS2 EXOC3L1 LIMA1 CDH5 MDH1B BCL3 LMOD1 AMHR2 CCDC141 ARX HLX OOEP GAS2L3 ARRB1 RASD1 PKDCC RORA CAV1 HPN PCDH12 ZMYND15 ZHX2 AASS ACSS3 GPR88 AR TMEM232 FRMD6 LSR PLEKHG6 OCA2 ADGRL3 MCHR1 LDLR ASGR1 CALCRL ENPP2 PLBD1 ATRNL1 PTN LHX9 SLC1A3 PTGR3 WFDC1 MARK1 FMN2 TRIML1 HDAC7 SNAP25 INPP4A USP25 RASSF2 PRODH2 ST8SIA1 OSBPL3 ALDH3B1 TMSB4X ISLR HTR7 TTPA CLEC2D MYO1E TCP11X2 TNFSF4 GSTT2 SULT1E1 ADAM33 ENO2 CCDC80 DCBLD1 LZTS1 FLNB SPON1 SLC2A3 IL10RB MUC1 PLXDC2 PTGR1 LRRK2 ITGB8 GUCY2C PARM1 LONRF2 IGSF5 ANKRD63 CAPG DNAH12 CCDC3 GRAMD2B ADHFE1 ESAM GASK1B ABHD12B HFE CD7 EPHX1 GPD2 SGK3 PTPRC FUCA2 CCN2 JSRP1 RGS3 HOXD9 GLRX2 IER2 PHACTR2 BICC1 SLC9A4 SNRPN SLC25A24 LRP4 IGSF23 ITIH5 MMP15 PPM1K TGFB1I1 GFPT2 DCN AMOT SPTSSA ARMCX6 RASGRP3 PRKCB TSPOAP1 PPHLN1 RAB7B EFHB TACC1 ABI3BP PON3 GHDC GPD1 NTN4 ABCC9 GJA1 PCGF6 TGFBI ACTA2 SMIM10L2A G2E3 TRIO GPX3 PLCL1 GUCY1A1 SSPN SERPINF1 KDM4B TMEM62 SMAD7 CCDC170 PDK4 FOXL1 VWA1 SIRPA APOL6 IL1R2 RCAN2 NFKBIZ ANO6 RNF122 OSMR SERPINB9 CAVIN2 IL1R1 CELF3 KBTBD2 RASAL3 SEMA4A MICAL2 GPT2 FBXO17 EGR2 NXPE2 ELOVL6 TNFRSF1A PPP1R3B PAK6 EXTL1 SESN1 BHLHE41 FGL2 PDGFRB PLAUR MERTK TIMP2 TMEM252 THBD QPCT SLCO2A1 TM4SF5 LAMC3 SLC25A12 CAPNS1 CETN1 SLC25A4 KIRREL2 RAPGEF5 PLXNC1 FAM107A TGFBR3 NIPBL CTNNAL1 SCIN SIPA1 ANXA1 VASH2 NR5A2 RAB31 CCND2 NTRK2 PLAC1 JAM2 ACSS1 CLDN5 RDM1 LRRIQ4 SLC25A5 RYR1 FOLR1 IL17RE SCN7A SH3TC1 ITPR2 S100A16 KYAT3 CSF2RB MYADM PTPN9 CCDC160 LARGE2 SYNE1 ENTREP1 PDPN PKD2L1 ALDH1L1 HEXB VWA5A FRMD4B TNNT2 LTB DTX1 CLIC1 ALDH6A1 SARDH THNSL2 MOSPD2 LHFPL6 C4B PLB1 SYNE3 DES PRSS35 TRIM2 MED13L MAN2A1 CCDC169 TCF21 TMEM100 IMPACT TBX3 NRROS NXNL2 WSCD1 SHROOM3 PTPRE PDZD4 BACE2 GNG11 PHKB COL4A6 SYDE1 NRDC USF3 ART4 IFT80 LHFPL7 GJB2 CD14 KALRN ZIC1 EFEMP1 SCARA5 PRLR A4GALT SDCBP2 NIPAL1 GPD1L RPS6KA2 ECHDC2 NR5A1 CD248 SOD3 SMOC2 EGFLAM ARL6IP5 DGKK ACP7 CCDC69 PROS1 SOX6 LRRN4 ERBB3 ANKDD1B OLFML1 ALDH1A1 ANKRD13D PPM1B ART3 MGARP WLS CCL7 MYC CHRNA4 FER1L6 EFCAB6 RBM47 B4GAT1 GDA CIDEA IGF1 CCL3 SLC16A11 AOC3 FEV CFAP126 PPIC ITPRIPL1 CADPS OXTR PTPRM HEG1 UBE2QL1 PDE4C CST9 CHP2 PLEKHO2 NXF3 PGBD5 MTMR11 MCTS1 EBF1 NIBAN1 PDE1C PDLIM3 ADGB PLAT TLR5 L3MBTL3 ABLIM1 SLC43A3 KLF15 SLC16A13 FREM1 TRPC7 GJB1 HOXC13 DLL4 KTN1 CPS1 WIF1 HOXB6 FBXO27 IL15 IL15RA CERK SLC9A2 ACAA2 LDB3 ABTB2 SCML4 COL6A5 MTHFD1L CCL8 MXRA7 NOTCH1 SGPP1 AHDC1 MYOZ1 THRB CRHR1 CCBE1 MANBA CAMK1G NECTIN1 TIMP3 ADORA1 ITPKB PTPRN RNF144A ARID2 TRAF1 DAAM2 DHRS3 CLIC5 SMAD6 MAFB IFIH1 PRKAB1 DCAF8 PCOLCE FHL2 ASB7 KIAA1217 BLNK AGPAT4 TRIM63 CXCL16 POU3F3 INAFM2 UPF3B LHCGR GATM PLA2R1 AOX1 AKAP6 HSPB3 PLEKHG1 USP9X BCR COL15A1 HMGCS2 OSBPL1A USP44 GSTM2 MYPN CMTM8 PLPP3 CBS LRIG3 CFLAR TCN1 HDGFL1 SDK2 CLEC12B SEZ6 THBS1 IFI27 ZSCAN5B EFHD1 NXPH3 PLA2G2D BRWD3 RGS9 BCAT2 TMEM52 HELB ARHGAP9 OSR1 SAMD7 COL4A4 AGT ELFN1 RARRES2 KLF6 RUNX2 PITPNC1 LRRC38 CDH23 GRK3 ALDH2 BANK1 PTPRN2 SORT1 HNMT AXL MTUS1 SUSD4 STK32B HSPB8 TFPI EN1 ZMAT4 PLXNB2 L3MBTL4 PDHA1 GATA1 MMD2 LRRK1 FOXO6 CSF1 EFCC1 BMP6 CDC42EP5 FBXO44 CDH13 TST IL17RB LDB2 CCN1 OPN4 TXNDC2 MRAP RFX8 MYH11 NEFM ZYG11A RGS4 BOD1L1 SOX2 GM2A ARHGAP33 LRRC20 DHRS7 TTN LUM SCD SLC16A9 ADH1A PTPRB MGST1 CFAP43 EPHA1 MBNL1 LMX1A SMPX CCDC8 AVPR1A NFIL3 FGF9 IQUB GEM ZKSCAN4 SPRY2 JDP2 SLC25A45 CIMAP3 ASAH1 PAQR8 MSRB3 PTPN3 TMCO4 SLC6A14 ABHD3 XDH AP3B2 FGD5 SH2D4A WNT5A MOSPD1 PIF1 CYRIA KIF1A PLA2G5 SLC16A2 ITGA1 MR1 SLC35F2 ATF3 GATA6 MPZL2 FGD1 NEIL3 TSPAN17 ECHDC3 NID1 RERGL TRPM4 GSTA2 SLC7A11 NPY ENTPD3 TNFAIP6 ARMCX2 GNA14 LPCAT2 RNASEL NAV2 PAPSS2 C1QTNF3 TMEM117 FRYL SP100 CD109 BRINP1 TPM1 CISH SLC15A1 GRAMD1B EPHA2 ADAMTS17 SULF1 PRKCH PM20D1 ARHGEF6 MYRIP CC2D2A UTRN H2BC21 GPRC5A PHF3 VWF S1PR3 GREM2 AP1M2 SH3BP4 ATAD2 SPHK1 NPR1 SLC12A5 OCLN SSH3 CHN2 EPPIN DGKG STEAP4 PTGES STING1 APLP1 F2R SCMH1 CFAP54 COLEC11 CD83 CYP27A1 VCAM1 NAV1 MYOZ2 ALDH1A3 SHISA6 TSPAN8 AARD CCL22 ZFHX3 CYP1B1 ADAMTS5 ARHGAP26 TUNAR INTS6L SOCS3 PANK1 ARID5B RND3 NT5E SLAMF8 CCL11 CBLN2 INSR PTGS2 MYO18A WDFY3 TNFAIP3 LBH ABAT MCC FAM234B OLAH HEPH CD200R1L SELENBP1 LIFR ENPP6 LDHC BCAS1 DBX2 GAS1 FOS PALM2AKAP2 SOX5 RSAD2 SYT6 EDN1 CNTN6 CAPN6 ST6GALNAC6 CCL4 TSPAN12 CDON KNDC1 TBC1D4 COL1A2 RHBDL3 TMEM132C CALD1 S100A6 HS3ST3A1 OPRPN COL5A2 PTPRD SLC26A7 S100A1 POLD4 NIM1K SGPP2 TMEM176A PRKCA SAT2 SLC6A12 ALDH1B1 EOMES PTGDS TMEM35A CDH4 CDCP1 ARHGEF10L WFIKKN2 CORIN TIE1 GSTA4 LAMB2 KCNK1 SAT1 PLEKHA2 ACOT13 SGSM1 C1QTNF7 KLHL14 CD82 TEK FAM217A SCAMP5 MB21D2 CNR1 SLC47A2 DLX4 MTCL2 DNAJC10 IGBP1 IRGM EPG5 ITGB2 TMC6 NEB FMNL3 WDR86 SPARCL1 DENND1C NAA20 KCNJ15 GLIS3 HHEX UBA7 LRATD1 RPAP3 CDKN1C TRIM7 OLIG1 CCRL2 CMTM3 HNF1B CLCF1 TCF23 SEPHS1 TSPO TTC28 FIGN RAPGEF4 SCARA3 SLC10A6 LRRC8E DMRTA1 FGL1 HSBP1L1 LRATD2 LAMA2 ST14 CMBL PCDH1 FHIP2A SLC25A34 SHBG EPS8L1 ADAMTS1 C1QTNF6 NECTIN4 VSTM4 SOS2 RRAGD TRIM56 PIK3CA CDK18 MCF2 HDC KCNN4 PLA1A PTAR1 DNAH5 ARHGAP24 SALL3 CRYGS RAP1GAP2 VNN1 KIF21A GMPR HAP1 AIM2 LINS1 SLC44A2 BICRA HSD17B3 ARHGEF39 UNC45B COCH APOLD1 KHNYN ALOX12 CD38 HUNK EPS8 CFH NXPH4 ACAP2 BATF TCL1A ANKRD44 IRAG1 LRP10 SIDT1 DMRT2 IFNGR1 CD93 SUSD3 RSPO2 PHYH SAMD9L RARRES1 RAPH1 PLAC8 CPED1 FXYD1 PDK1 GATA4 ABCA6 FNDC5 PARP8 CFAP45 LYVE1 EDAR SGCE BOC
Column: mmc4.xlsx-Venn_Consvered_RMH_2FC_p02-elements_1
Caption: Table S3. Rat, Mouse, Human Spermatogonial Conserved Enriched, Related to Figure 4 and Table 1

Genes (628): LYSET C15orf61 SF3B2 NEK1 LUZP4 RPS24 ISL1 DND1 STXBP3 LYPLA1 TLE4 EIF4ENIF1 ME2 USP12 RABGGTA COMMD3 ECI2 ERI1 NFIA MRPL28 RPL4 GCNT2 KDM1B RBKS VAT1 JUND AGGF1 KCNQ2 PLPPR5 SYCP1 ZNF148 TSPYL5 CHPT1 SPI1 ALKBH7 NUDT14 AREG ELOVL5 TFDP2 GOLGA5 ZFAND2B DOCK8 HENMT1 PHF8 RPS23 PDCL3 FAM25G FHL1 ZRSR2 BAZ1A MCRS1 DYRK1A MYOM2 CHD7 PAGE2B TNRC6B HABP4 AKAP13 COTL1 GOLIM4 HPS4 NCOR1 STRN4 HLA-A CBL OFD1 SMARCB1 NEIL2 PLPP1 SAMM50 CCDC144A BRD2 BEND4 HNRNPH2 PTPRS PEX13 PRXL2C VPS26B CHTF8 RNF146 RPL21 CUL4A SLU7 TPI1 PCMTD1 CDKN1B L1TD1 SMARCD3 NDUFS4 GAN ZNF236 BNIP3 PSMB7 RALY ACADM SOD1 CCDC112 EAPP RPS4X MAP2K7 RPL8 PRR5 HSF1 FAM162A RBMS1 SGF29 SLC25A6 SPOCD1 CLASP1 FOXP4 GKAP1 NUDT4 RNF214 PSMB1 AP1AR MYCBP ZNF516 RNF130 RPS15A AK4 RPL13 ITPRID2 SKAP2 WWP1 CCDC12 ECHS1 ZNF428 RHOBTB3 ST3GAL4 APPBP2 IRF2BP2 DMAP1 KIF3A MRPL47 KIAA0232 ROCK1 EID1 RPS5 TCEAL4 HES1 LRIF1 MRGBP RGS17 CTNNBIP1 WASF1 DCAF4L1 RPLP1 ST13 BFSP1 ZNF462 ZCCHC2 NHERF2 CCNJL RHOC GNB2 RPL32 SPTAN1 DAZAP2 ZBTB43 USP42 RYK ADRM1 CEP131 RAC3 MCUB BRD10 FMR1 CIB2 RAB20 COBL BAIAP2 GTF2I GPI CLEC11A APBB1 ATIC IGSF10 ARFGEF1 OGA ATP5PO SDC2 ADAR ATE1 SOCS1 GABRB3 RPS12 CCNI RBP4 BTF3L4 CCDC91 PARD3 SMAD9 DACT1 PKN1 C1QBP PLEKHA3 QKI MRPS5 CLN6 AZU1 DGKD PTPA UROS YBX1 AGBL5 CADM2 HSPH1 EPC1 POLRMT C19orf84 HSP90AA1 TOMM34 C19orf53 DDX43 PTRHD1 GNAL PDCD7 TXNIP CD47 MYO6 DYNC2I1 JARID2 ZNF106 BLMH NDUFV1 GPR137 RALA MDH1 USP11 TTLL1 COX14 PRKX RAC1 DRAM2 TAF9 NOP53 GTF3A FKBP8 DNAJB1 PRPF6 MRPL2 RBM25 CD55 EXOSC9 DDX5 YBX3 PHF6 ALKAL2 KLHL35 PAGE5 CRIP2 RPL26 PSIP1 ANKRD12 RGS2 KCTD13 KAT8 RPS20 MRPL54 FHL3 ITGB1 NDUFAF6 MRPS6 HSPA4 RALBP1 RPL7A CAPRIN2 ZNF518A HEY2 ATP1B3 LARP1B MAP1LC3A DLGAP4 DNAJB6 MYG1 SRGAP1 MT-ATP8 TMEM123 HDAC2 WIPF3 CCT4 GYG1 CAST ASZ1 CERS6 BOP1 RPS10 ELAVL2 RNASET2 MLLT3 CEP85L SAMD11 RPS3A CAMK2B INCA1 KAT6B MAGEB16 RDX SIX1 MEX3B IGF2BP1 CRTAP ATG4B ANP32A MCUR1 TTC39C TDP2 DLX6 GSK3B CCDC92 RAB3IP NKAPL ASNS PCSK1N NAP1L1 BAG6 PSMF1 RPS25 MAPKAPK2 NAA60 DLK1 A2M OXT TLK2 OTUB1 RPS16 COPS4 NPB KLHL23 PLEKHO1 RPL39 TMEM219 RPL3 PLPP2 EPB41L3 COPS3 PFDN5 CD164 SAP18 NINJ1 FERMT2 CEBPB LIN7B TMEM14A CNTNAP2 C6orf62 VPS26C PNRC1 PALM ACTR8 MRPL41 PDK2 ELOVL4 RPL24 PPP6R1 BOK TPT1 NEDD4L ZCCHC10 ALDOA TEX12 STARD10 HSPD1 CBR1 CEBPD LARP7 METTL5 PABPC1 PEDS1 AKIRIN2 ASPSCR1 RPS28 SSRP1 NPW TTC9C SMS PFKL RAB5C PLEKHA1 CACFD1 PAK4 UBXN6 ZNF322 RPS6 MEF2C MIF4GD SPSB3 TLK1 ATF5 CSDE1 PALM3 IGLON5 NUDT7 HMGA1 DNAJA1 NFIB CCDC172 LRRC42 SCAMP2 CHD5 DCTN4 RRBP1 PSMD14 PCM1 STK31 GGNBP2 EEF2 LMO4 CNN1 CIB1 FIP1L1 UGCG SRP14 CNOT3 ADAMTS6 SMARCE1 RBMX2 EYA2 UBE2D3 IFT88 LRRFIP2 HCFC1R1 KDM7A TMEM14C EIF1 CCT2 RGS10 ZFAND5 SLX9 RPL5 SOX17 PCLO TIMMDC1 RPL9 LMO2 PIAS4 RPS7 TFAP2A TCF4 CAMK2G PTOV1 YPEL3 EIF3L UBB HAGH HOXC9 LENG1 MFF C1QTNF4 LBR BRD4 RPS19 BUD31 DTNB RPL37A PRKAG2 CCDC117 SF3A2 RPL29 MROH6 YWHAB CLTB SMAD1 CDC123 SESN2 THRA MFHAS1 BBLN MYO10 RAP1GDS1 RBBP7 ARRDC4 BAIAP2L1 HSP90AB1 CTSF KRAS GCC2 EIF5 NRG2 ATP5F1A VIPR2 TCEA1 DNAJC1 CALHM6 ZDHHC21 UBA1 MDFI SERINC5 AK5 SHKBP1 ZBTB20 GMPS RPS13 SERP1 KANSL1 TDRD3 TUBB AHSA1 LPIN2 CDC34 CCDC106 HNRNPDL RARS1 ASNSD1 DEDD2 HINT1 CSRP2 TMEM63B SLC25A31 CNN3 PTTG1 UBE2H THYN1 KDM2B DLX5 NDUFB6 MXD4 NUDT11 ANKRD37 BTF3 TATDN1 SUPT5H OSER1 ASCL2 RAD23B SCT MT-ND4L SETD5 PODXL2 DEAF1 MAGEB2 UACA ALKBH5 RPS18 MRPL37 PHF21A HSF2 BBX KIZ C12orf75 PPP2R1A TOLLIP MED19 HMGB3 DMAC2L MTPN SLTM RPL37 RPL13A SNAPC2 EEF1B2 UXS1 KRT8 APBA2 RPL12 EMC3 SRP54 MIDEAS TLE5 CIBAR1 SHOC2 SMIM19 ZC3H13 ADAD2 SLC25A1 GALNS GUK1 SERTAD3 LANCL2 TDRD1 NDUFA1 FAM174C SUMO1 NEK6 ZFAND6 RGS14 SEC63 TNNI3 TSSK6 HACD4 XAB2 IFI16 SSBP2 ATP6V0D1 LCA5 FGFR1 SOX4 SURF2 SERPINE2 LTBP1 RPS27 AATF CPEB1 GLUL OGFR RPL35A RAB6B RPL38 ACTN1 MRPL36 MIIP RHOXF1 PTPN14 SBNO1 PABPC4 PPP2R2D TAF7 TANC2 TADA3 GSTZ1 DNAJC15 RPL30 RBMX NTHL1 TSPAN13 CERT1 SERINC2 BMPR1B BAMBI GAPDH RAD21 INTS6 FTCD SH3GLB1 RSRC1 RPL6 TLN2 KPNA2
Column: mmc4.xlsx-Venn_Consvered_RMH_2FC_p02-elements_2
Caption: Table S3. Rat, Mouse, Human Spermatogonial Conserved Enriched, Related to Figure 4 and Table 1

Genes (89): FGFR3 RPS3 JAK1 ASB9 RPL34 RACK1 ID1 CTXN1 TPBG ANXA11 RPL14 RPL23A SIAH2 PIWIL2 RAB11B RPL11 COPRS MYL12B BLVRA PRKAR1A CHEK2 RPL18 HBP1 UBA52 ISG15 GRN NOC4L SERPINI1 NACC2 GADD45GIP1 PRDX6 RPSA HEY1 IRX2 MKRN1 CSNK2A1 COX5B ID2 FSD1 AIP CHN1 MAGEC2 VGLL4 RPL35 ARL3 TCF3 RPL18A IGF2BP2 PHGDH EGR4 RBFOX3 KLF7 RPL19 ZFAND3 PBX1 AIG1 EIF3F NANOS3 RPL10 SFMBT1 HOPX GPX4 RPL17 GNAQ EIF3H TUBA1B SSBP3 ENHO ARID3B CDCA7L DBN1 TECR PIWIL4 FTH1 ZBTB16 SATB1 RPLP0 FOXP1 UPP1 UTF1 TCF7L2 CSNK1E BIN1 RPL27 AKR1B1 MGST3 CDK17 SRPK2 IRF2BPL
Column: mmc4.xlsx-Venn_Consvered_RMH_2FC_p02-elements_4
Caption: Table S3. Rat, Mouse, Human Spermatogonial Conserved Enriched, Related to Figure 4 and Table 1

Genes (38): PPM1J PHIP DSTN CD74 TPM2 RPL22L1 TUBA1A ATXN1 GNAS DCAF12 STX3 MSL3 FST VIM ZEB2 BAG3 STK24 DPPA2 SELENOP KRT18 PKM SMARCA1 LY6E ROR2 ANXA2 ARID4A RAB4A HEBP2 SPRY1 SYNE2 IDH2 KMT2C DPPA4 NAALAD2 ATP9A S100A10 NUCB2 LDHB
Column: mmc4.xlsx-Venn_Consvered_RMH_2FC_p02-elements_5
Caption: Table S3. Rat, Mouse, Human Spermatogonial Conserved Enriched, Related to Figure 4 and Table 1

Genes (238): KCNA1 ZDHHC14 GRAMD1A EMP1 ABHD4 MMP14 TDRP TAGLN2 NCAM1 PLEKHH3 AGAP2 ECM1 LYPD1 NMI SPARC PFKP PTPRG ID3 LIPA BASP1 NENF PADI4 ADGRG1 APOD PROCR PDGFB CPA2 CBX7 ARHGEF15 PELI2 PIK3CD GPSM3 MICAL1 IRX1 GNGT2 TRIB1 CD302 RAB3A POU5F1 PDE4B CTDSP1 APOC1 TGIF1 CAVIN1 ETV4 ABHD6 ADAMTS10 GRIPAP1 LAMC2 ARHGAP31 MN1 IL3RA FANCB TBXT PRKAR2A UBASH3B LRRC8C LHX2 PHF19 PYGL DYNC2LI1 DHH SPRY4 ICA1 IRS2 EPHB1 SERPINB2 GSN SLC38A1 LONP2 BCL6B ARHGAP18 FRZB IER3 LPCAT1 MED14 MMP9 ARHGEF9 LIX1L BMP4 EMB MAML3 RBM10 PCED1B MATN4 RIGI CXCR4 TEC KLHL29 TJP2 RHEBL1 GFRA2 KLK13 LAMA1 SCD5 CLDN11 ARL4D ESRP1 PLVAP NFKBIL1 TLR3 THY1 SNAP91 ARHGEF25 SPN RAPGEF2 MYL9 BHLHE40 KLHL5 ITGB5 LIPG AFAP1L1 WAS RCN3 ANXA3 MAPK12 JUNB RAPGEF3 KCNC2 C3 SPAG8 CDH3 CTSH MSN REEP1 GLB1L3 TNFRSF25 GSTP1 YPEL4 LTBP4 ITGA6 DDR1 PCP4L1 MYPOP OVOL2 IL17RD RASL11A FOXA2 OAF TMEM132E LAT PHLDA1 TWIST1 CNNM1 KLHL36 IQSEC3 RHOJ SPOCK2 TMEM158 DUSP1 RET MAPK11 CPN1 MACROH2A2 ACY3 KCNH3 PVR CORO1A PECAM1 NDRG2 SFRP1 RASGRF1 AFF1 ADGRF5 CLIP4 TUBG2 KDR RGS5 CDH1 NCMAP NR4A1 RCSD1 LASP1 SDC4 POFUT3 LHX1 FSTL1 OSGIN1 GPRC5C HS3ST3B1 IRF2 CBR3 COL13A1 CYB5A NHERF1 CYTH4 FOXI3 BMAL1 UBE2L6 MAFF PRICKLE1 ST6GAL1 EGR3 IFITM2 TNFSF12 PENK NCKAP1 PDGFRA SOX8 HS3ST1 APOE TGFB1 USP4 NTSR1 LDHA DLX3 ARHGAP45 NID2 FREM2 B4GALT1 IGSF21 RBMS2 PRKRA DACT2 STAT3 SORCS2 COL18A1 SERPINH1 EGR1 SOX9 SFRP2 TIAM1 FBLIM1 FXYD6 ZFP36 ADCY6 CASP3 MCAM TMC8 TMEM164 SHISA5 TRIM6 PTPN13 RASGRP2 B2M F2RL1 GNL3L FOSB
Column: mmc4.xlsx-Venn_Consvered_RMH_2FC_p02-elements_6
Caption: Table S3. Rat, Mouse, Human Spermatogonial Conserved Enriched, Related to Figure 4 and Table 1

Genes (160): BAG3 ENHO RPL17 KMT2C SCARB2 SYNE2 S100A10 PHIP IRF2BPL LDHB TJP1 ARID3B EIF3F FSD1 SMARCA1 PMAIP1 PRDX6 NUCB2 HEBP2 MYL12B RPL22L1 FST ATP1B1 STX3 NANOS2 ARL3 NANOS3 FOXP1 IDH2 PIP4K2A SFMBT1 EGR4 MKRN1 PIWIL4 MSL3 COPRS CDCA7L ID4 ISG15 AIP RPS3 DUSP4 ZBTB16 LY6H VGLL4 RPL18 NOC4L ID1 RPL19 CITED2 REST GFRA1 TUBA1A HOPX ARID4A CSNK1E ROR2 BIN1 IRX2 HEY1 CD74 DUSP5 STK24 GRN CHEK2 PBX1 JAK1 KRT18 UTF1 RPSA SATB1 EIF3H FTH1 REEP2 MGST3 RPLP0 RPL18A GNAS SLC66A2 CSNK2A1 HBP1 ANXA11 VIM SERPING1 PIP4P2 IGF2BP2 CDK17 OPTN MAGEC2 ZEB2 PHGDH DSTN CHN1 ANXA5 RPL27 ATP9A TUBA1B ZFP36L1 SSBP3 TPM2 PIWIL2 SERPINI1 DBN1 ATXN1 KLF7 NAALAD2 RAB11B ASB9 AIG1 NACC2 PKM DPPA4 UBA52 SRPK2 YPEL2 FARP1 UPP1 SIAH2 FGFR3 TECR ETV5 GPX4 TPBG CTXN1 DPPA2 S100A11 SELENOP DPYSL2 DUSP6 RPL35 RPL23A GNAQ GPX1 RAB4A PRKAR1A ANXA2 RPL10 RPL34 NFKBIA COX5B AKR1B1 HSPB1 TCF7L2 RACK1 FAM43A MGAT4A ZFAND3 DCAF12 BNC2 ID2 RBFOX3 TKT TCF3 RPL14 BLVRA RPL11 GADD45GIP1 LY6E PPM1J SPRY1
Column: mmc4.xlsx-Venn_Consvered_RMH_2FC_p02-elements_7
Caption: Table S3. Rat, Mouse, Human Spermatogonial Conserved Enriched, Related to Figure 4 and Table 1

Paper: PMC7797946 (part 2 of 5)
